Paper: PMC10026086
Source: Rummagene, which extracts columns of genes from supplementary tables. Genes are given as human symbols even where the study used another organism, and not in the table's order.

Column: CTM2-13-e1225-s008.xlsx-Sheet1-Unnamed_1
Caption: metabolites during CAR‐T cell therapy, we conducted co‐expression clustering analyses (Figure 2A–D; Supplemental Tables **S8**)  Supporting Information  Click here for additional data file
Genes (49): FGL1, FGG, TKT, S100A9, B2M, HP, OIT3, FGA, LGALS3BP, MARCO, PSMA7, DCN, PGK1, SELL, CLEC11A, GDI2, PSMA3, CFB, JCHAIN, C4B, PSMB7, FGB, TIMP1, PSMA6, PPIA, APOA5, RAB1B, UGP2, C4A, SERPINA1, LTA4H, CCT3, ITIH3, ENO1, ORM1, CD44, AK1, CRP, CD14, ICAM2, PZP, SHBG, SERPINA3, C9, LRG1, LCP1, FLT4, YWHAB, TTN

Column: CTM2-13-e1225-s008.xlsx-Sheet1-Unnamed_3
Caption: metabolites during CAR‐T cell therapy, we conducted co‐expression clustering analyses (Figure 2A–D; Supplemental Tables **S8**)  Supporting Information  Click here for additional data file
Genes (49): CTSF, ECI1, CTTN, RSU1, NAGLU, F8, HPD, TPI1, SVEP1, FAP, LIMS1, CCDC150, PTPRS, SEMA4B, CELA2A, NIF3L1, MTHFD1, ACTN1, MAPRE2, PAFAH1B1, GPT, NAPA, PRKAR1A, HLA-C, MYL12A, TTR, SH3BGRL3, PGM1, SELENBP1, FN1, RAB10, CD93, GALNT2, IZUMO4, PCDH12, DPP4, CAPZA1, C1orf56, GP5, ACE, PDIA4, PTGDS, ENTPD5, IGDCC4, ADGRF5, ROR1, ECM2, RGS10, TPM1

Column: CTM2-13-e1225-s008.xlsx-Sheet1-Unnamed_5
Caption: metabolites during CAR‐T cell therapy, we conducted co‐expression clustering analyses (Figure 2A–D; Supplemental Tables **S8**)  Supporting Information  Click here for additional data file
Genes (62): WDR1, CAPZB, SH3BGRL, LGALSL, PSTPIP2, YWHAQ, ZYX, FCN1, ARHGDIB, TPM4, AARS1, MYLK, SNCA, TMSB4X, PLEK, TAGLN2, CNN2, NAP1L1, LASP1, PARVB, HBG2, VCP, CFL1, CAMP, GMFG, VASP, ANXA5, ARPC2, ACTA1, GRB2, UBA1, PDIA6, PYGB, PTPN6, MAPRE1, TUBB, CLIC1, EIF5A, S100A8, ARF1, CAP1, CMPK1, CAVIN2, ARPC1B, RAP1B, CCT8, FERMT3, PPBP, PSME2, JCHAIN, EHD3, ITGB3, CD84, SPARC, ILK, PPP1CA, CD9, SUMO4, ACTR3, BIN2, SRC, ANXA7

Column: CTM2-13-e1225-s008.xlsx-Sheet1-Unnamed_7
Caption: metabolites during CAR‐T cell therapy, we conducted co‐expression clustering analyses (Figure 2A–D; Supplemental Tables **S8**)  Supporting Information  Click here for additional data file
Genes (63): C1QA, CFHR5, GOLM1, IDH1, PSMB1, VWF, LAMB1, DPEP2, GOT1, PRDX1, RNH1, TF, LTBP1, CD5L, COMP, ORM2, CFHR3, H2BC14, CPQ, CADM1, ART3, SOD2, ALDOB, VCAN, PFKM, ASL, FHL1, CFHR2, AMBP, PRDX6, LBP, MARCKS, VCAM1, CDHR2, NUCB1, PSMA4, APOM, C4BPB, FBLN1, THBS4, CTSL, CTSB, H4C9, PSMA5, APCS, F12, SAA2, IL6ST, CD163, CALM1, NID1, FCGR3B, CILP2, CFP, LAP3, PIGR, MRC1, FGL2, OAF, PCOLCE, SAA1, SPP1, PRKCSH
